Gene lists read by software from the paper's tables and supplementary files (Rummagene). Names were converted to human gene symbols, whatever the organism studied; row order is not kept.

Genes (429): REEP4, KRT83, SCD, KRT32, KRTAP4-4, KRT36, KRT33B, KRT81, CREB5, LCE2A, BICD2, GABARAPL1, KRT24, HSD17B13, ZNF71, AOAH, KRT37, NKG7, SAXO4, KRTAP12-1, HOXC4, KRTAP4-1, SNAPC5, SH3YL1, PLLP, SELENOV, PTPN21, GJA8, PLEKHA7, PROP1, RORB, KRTAP1-1, NIF3L1, RBM11, BEND7, HBZ, MESD, FBLN1, TMEM97, FXYD2, SPAG4, CXCL16, LCE1A, H3-3B, NOTCH2NLA, VWC2, CRCT1, FBXW5, TMEM179B, SPG21, ZRANB1, MXD3, ZNF581, OGT, AGPAT4, ZNF417, VPS37C, HMOX1, CSNK2B, PLSCR3, KRT6C, KRT85, LCE4A, KRTAP10-8, GRN, CLDN7, PLP2, SLC6A20, ELOVL4, KRTAP1-5, ZNF552, TSGA10IP, UBE2E2, IQCB1, STX12, KRT79, RBM10, POU4F2, DUSP21, SSC5D, KRTAP4-5, UBE2D3, TMEM60, MYPOP, KRTAP12-4, H3C14, CUEDC1, SLC38A7, KRT19, ACTMAP, KRT6B, CTNNA3, MORF4L1, LCE1E, KRT2, KRT8, KRTAP4-2, KRTAP5-9, ARMC12, INSIG2, KRT72, TMEM128, SCG5, BIK, KAT5, BSG, AQP1, LITAF, TSPO2, RGS17, PTPMT1, GPX8, MTIF3, NFKBID, KAZN, VASN, FAM187A, UPK1B, KRTAP3-1, PEX16, LPAR3, CRY2, NKAPL, CATSPER1, KIFC3, KRT1, LCE3C, HNRNPF, BAG6, LNX1, KRTAP12-2, INS, PRPF40A, KRT14, FXYD6, CEP57, KPRP, MLLT3, ZNF286A, ZNF775, H3C15, VWC2L, CAVIN4, ABHD16A, PSMA1, KRT76, KLHL11, TMEM14B, TGFB1, TMEM147, OTOS, KRT31, MUC1, H3C13, TAB1, SGTB, PLAGL2, HOOK2, CYSRT1, HGS, SAMD4B, QRICH1, CTTNBP2, CYB561, KRTAP4-12, TMEM52B, FOXD4L1, USHBP1, KRT34, SCN3B, BPIFA1, ZNF438, SLC10A6, CLDND2, OTX1, ARHGAP45, ZNF124, MAB21L3, KRTAP19-2, TRIM14, FKBP7, CTSA, LCE5A, KRTAP5-1, ZNF138, OLIG3, LELP1, LCE2C, CYB5R3, PHF11, EGLN3, PPP1CB, HSF2BP, CHIC2, TSG101, ZSCAN23, HBM, SLC10A1, SSMEM1, RBM4B, SMCP, ZMAT1, GOSR2, NINJ1, MED25, EPN3, SLC18A1, PSMB8, VAMP5, GPR37L1, VAMP1, ZSCAN21, KRTAP9-2, TRIM54, NUFIP2, PRR3, KRTAP15-1, PGRMC2, TMEM14C, TMEM200A, TCEANC, PRKG1, PAX5, AIDA, EHHADH, RNASE2, KRTAP8-1, IGFBP5, KRTAP1-3, GCC1, ZNF346, GEMIN2, LCE1B, KRTAP6-1, KRT16, PRKRA, KRT18, SUSD4, KRT75, RAD51D, PNMA3, KRTAP2-3, AQP6, KRTAP10-5, DGKQ, TMEM243, KRTAP10-9, MOAP1, LCE1C, YIPF6, CMTM5, FAM168A, CYB5B, BFSP1, SYNGAP1, KRT82, HOXA1, TRIM42, ZNF433, LCE2D, KRT38, KRT3, TEKT4, RPF2, KRTAP6-3, KRTAP2-4, DEFA6, PODXL, KRT71, CPLX4, KRT20, CYP21A2, C3orf52, LCE3D, UBIAD1, PBX3, KRTAP5-4, RGS20, CCDC120, ZNRD2, RPS19BP1, SYCE1L, ZNF165, ZNF414, NBPF19, YES1, RIC3, ZNF35, KRT74, ZNRF1, VAMP4, TEPSIN, ERGIC3, ARL13B, ZNF490, TMEM14A, MACO1, ORMDL2, SDR16C5, KRT78, ZKSCAN4, ZNF497, ZBTB6, JAGN1, ERG28, ZNF440, LCE1F, KRT77, NRM, LCE3E, SPRY1, KRTAP5-11, GPR152, RASD1, PLEKHN1, TLX3, SLC39A2, BTN2A2, LCE2B, TMEM31, ZNF474, BMP10, LGALS4, CDIPT, PHETA1, PPP1R2B, MRFAP1, RNF166, KRTAP5-2, CCDC197, DIABLO, CDR2L, EPN2, NDOR1, TF, SMCO4, ARLN, ZNF511, KRT80, ATP6V0C, RASSF10, KRTAP10-11, ARMC10, ADAMTSL4, TRIM73, GPR42, KRTAP10-1, KRTAP9-8, REEP6, SLC35H1, CAMK2B, KRTAP13-2, SWSAP1, RUSF1, VAMP3, KRTAP5-6, KRT15, PBX4, CCDC136, FAM90A1, CAMK2D, ATP13A1, THAP6, MCRS1, RETREG1, INSC, KRT28, TMEM218, KRT25, SELENOK, LCE3B, TMEM86A, PRF1, ZNF439, KRTAP10-10, MBD3L1, NTAQ1, FAM133A, OSGEP, PLA2G10, FAM209A, SHISA6, TBC1D22B, LCE1D, RBM46, SAR1A, FADS6, ARL2, POLR2E, KRTAP9-3, HOXC8, RAMAC, TLE5, KRTAP5-3, TIMMDC1, CSNK1E, FAM9A, ZNF774, KRT13, FAM9B, RNF25, CEP70, KRT4, UBQLNL, KRTAP10-6, GADD45GIP1, KRTAP4-11, SERP2, LCE3A, TFIP11, MIMS2, KRT73, PMP22, NDUFAF3, OXER1, HHEX, GPSM3, ZNF491, IL16, TMPRSS2, DVL3, SH2D4A, UBE2D2, CCDC14, YIPF4, ALPP, FFAR2, HOXB2, CD79A
Column: 41467_2023_37079_MOESM4_ESM.xlsx-Fig_6-source

Genes (516): TRIM2, PLSCR4, DNAJC9, PHF11, ITGAM, QRICH1, SLC68A1, HBG2, UBA52, YIPF6, CCHCR1, AIG1, KRT81, C1GALT1, MESD, AP4M1, TMEM222, VAPB, SCN3B, EIF2AK2, CTNNA3, JOSD1, TMEM179B, UBQLN1, FZD10, KRTAP10-9, GPR152, OLFM2, KRTAP12-1, IGFBP5, PNMA3, DLG3, KRTAP9-2, EBP, TEKT4, KCNS2, DRD5, PLP1, ZNF581, PGRMC2, KRT71, KRTAP10-11, ORMDL2, MBD3L1, TCEANC, GIMAP5, TMEM42, PSMA1, VPS37C, IQCB1, ACTMAP, STX7, MTNR1A, ZNF775, YES1, MRFAP1, DUSP21, LCE1C, ZNF71, ZFPL1, NGB, SLC39A2, MFSD6, TECR, MYPOP, LAT, ZNF165, RBM10, GADD45G, ITGB4, STX8, UPK2, ATG13, KRTAP6-1, HTATIP2, SSMEM1, SVOP, CHIC2, CCDC14, NBPF19, HAUS7, PRB3, KRT34, VWC2, ZNF648, USHBP1, KANK2, ORMDL1, KRTAP4-2, ZNF250, ERG28, SDR16C5, TMEM229B, TRIM73, TMEM243, KRTAP4-1, CRH, UBE2E2, LCE4A, TMX2, UBE2J1, EHHADH, AIDA, TCEA2, SYNGAP1, HBD, VAPA, BICD2, OLIG3, RABAC1, IGSF8, HSPA12B, SERP1, SPRY1, ZNF35, SYNGR1, SNAPC5, ATP13A1, LHFPL5, KRT75, CYB561D2, PPP1R3B, LCE2D, SGTB, KRT26, SLC10A6, CYP2S1, KRT28, SACM1L, TSNARE1, SMIM1, PCSK5, TBC1D22B, LCE3C, GLYAT, SPG21, SMAGP, SLC6A20, YIPF4, CCDC167, PLP2, YIPF1, GABARAPL1, LNPEP, RIC3, KLK8, REEP6, HOXA1, FUNDC2, PEX16, CDS2, FAM9A, PRPF40A, MIP, C3orf52, FAM90A1, MYO15B, PLSCR3, KSR2, ZMAT1, RING1, KRT8, KRTAP4-11, TLE5, APOL3, KRTAP4-12, OLFM4, ELOVL4, KRT2, TSG101, KRTAP4-5, FIS1, FXYD6-FXYD2, KRTAP26-1, CYB5B, MLLT3, LCE5A, KRT73, EMC6, ARHGAP45, STATH, ENKD1, TSGA10IP, NASP, BPIFA1, PPP1R18, TBL1X, SLC5A5, FAM9B, PLEKHA7, ZMYM2, NDOR1, KRTAP9-8, LGALS4, UBE2E3, CST2, ZNF511, PGAP6, FOXD4L1, MACO1, RPRM, RBM11, LCE3B, CAVIN4, KRT5, KRTAP9-3, NKAPL, VTI1B, ZNRD2, RAD51D, ZNF474, SVIP, TMEM140, FAM209A, CD81, ZNF417, GIMAP1, CMTM5, TTC23, PLLP, ANKRD46, KRTAP12-3, KRTAP5-3, KRT72, SWSAP1, FAM133A, RAB2A, IL16, ZNF438, GPX8, VAMP5, KRT20, KRT39, LCE1D, TRARG1, KPRP, UBIAD1, ZNRF1, DAGLB, STX3, CRCT1, GJA8, PRDM6, KRT3, SMCO4, MARCHF2, RTN4RL1, NUFIP2, HNRNPF, KRTAP5-11, AQP1, KRTAP10-4, NTAQ1, CAMK2B, PSMB8, ZNF124, BFSP1, CXCL16, PROP1, SPAG4, GRN, LCE1A, KRTAP8-1, LCE1F, SH2D4A, STX12, ZNF138, ERMP1, UBB, GCC1, PHETA1, PPP1CA, SMCP, APOL2, KRTAP10-7, CTTNBP2, UBE2D4, KRTAP5-8, INSC, CPLX4, KRTAP1-1, KRT24, KRT15, GJB2, ZKSCAN4, TMEM147, INSIG2, TMPRSS2, EMC7, LCE3D, ZNF552, EGLN3, AKAP17A, KRTAP5-7, SAMD4B, NIF3L1, PAX5, LCE1E, SLC30A2, TMEM11, CNIH1, VASN, ADIPOQ, ZSCAN21, KRT77, KRTAP2-4, UNC50, MALL, NECTIN2, KRT19, THAP6, C14orf180, LITAF, UBQLNL, PLEKHN1, NAA35, ATP6V0C, PBX3, KRT83, JAGN1, TMEM239, MKRN2, ARMC12, SYCE1L, SELENOV, MAB21L3, HSFX2, TMEM120B, KRTAP12-4, GPSM3, RTP2, KRTAP5-2, KRTAP10-5, KRTAP2-3, SLC35B4, KRTAP5-6, KRTAP4-4, PTK7, KRTAP1-5, PRF1, LPAR3, KRTAP11-1, GEMIN2, ZNF774, KRTAP10-8, KRT82, KRTAP10-10, ZBTB6, ARL13B, TFIP11, THBD, KRT76, KRTAP6-2, CCDC197, TSPO2, CLDN7, RPS27A, HBE1, TMEM107, BEND7, CDPF1, TMEM14C, KRT31, PTPN21, SAXO4, ARMC10, ZBTB14, RBM4B, KRTAP5-4, KRT38, CSNK2B, ICAM4, KRT35, HSD17B13, BET1, KRT74, TMEM254, HMOX2, NOTCH2NLA, NAT8, ABHD16A, LCE2A, KRT25, RRS1, DIABLO, TEPSIN, TRIM14, TREX1, EMD, TF, BAG6, KRTAP15-1, NFKBID, TMEM14B, KLHL11, HSF2BP, SEC22A, MORF4L1, DBH, ZNF497, APOA2, KRTAP10-1, MCRS1, TMEM14A, SERP2, PNLIPRP1, PRR19, OTX1, UPK1B, NECTIN3, HGS, ADGRE2, CDIPT, CNIH2, ATP6AP2, CRY2, ARHGAP33, KRTAP10-6, ERGIC3, TMEM203, SLC38A7, TMEM128, ZDHHC1, TMEM31, PNPT1, POU4F2, MS4A13, KRT78, ZNF419, TMEM218, GADD45GIP1, KRT16, PMP22, FA2H, GOSR2, KAZN, FFAR2, TLX3, SEC22B, ZNF286A, MUC1, PRPF18, HMOX1, CYBC1, VSTM1, LCE3E, PRKG1, UNC93B1, SENP3, KAT5, ALPP, FAM187A, SELENOK, STRIT1, KRTAP19-6, UBE2D1, SLC41A1, VAMP4, CCDC187, KRTAP19-2, SHISA6, NKG7, SGTA, INTS5, CEP57, ZSCAN23, KRTAP5-9, KRT14, LCE2C, SCD, RAMAC, MOAP1, ARFGAP1, KRTAP12-2, CCDC120, KRT40, SLC30A3, CAMK2D, DVL3, BTN2A2, PBX4, HOXB2, KRT13, GEMIN4, ARLN, TSN, KRT79, SSC5D, KRTAP6-3, MGLL, RASSF10, TAPBPL, TMEM60, LCE2B, LCE1B, SPANXB1, KRT4, REEP4, PRR3, TRIM42, KRT6B, GNMT, TMEM86B, PLN, NDUFAF3, FADS6, GOLGA2, TMEM97, BRME1, LCE3A, FKBP8, GPR37L1, RBM46, RORB, FXYD6, NINJ2
Column: 41467_2023_37079_MOESM4_ESM.xlsx-Fig_6-target

Paper: PMC10033937
